Source: Rummagene, which extracts columns of genes from supplementary tables. Genes are given as human symbols even where the study used another organism, and not in the table's order.

Genes (7): GDNF, GFAP, MAP2, NANOG, NR4A2, POU5F1, TH
Column: pone.0072501.s005.doc-0-Name
Caption: (Axiovert 200, Carl Zeiss). A detailed list of the antibodies used is provided as **Table S2**  List of antibodies and their sources used for Immuno-cytochemistry and Immuno-blotting studies. (DOC)  Click here for additional data file

Paper: PMC3772067
